Source: Rummagene, which extracts columns of genes from supplementary tables. Genes are given as human symbols even where the study used another organism, and not in the table's order.

Genes (90): SLC22A4 FBL IL1RN EIF3C RPLP2 PACSIN1 ZCCHC2 ANXA3 EIF3D DVL1 STMN3 MFNG CRIP1 DYRK2 CDS2 ANAPC5 IFI27 F5 ERGIC3 DEGS1 FBXO21 SPOCK2 GZMK SRSF8 LTF KLRB1 UBE2I CSNK1E DDB1 TNFSF10 GPR183 UXT GPRASP1 INHBB EIF3L RRAGD PABPC3 DNMT1 BMX RNF220 RTL6 ARIH2 CEACAM6 SEMA4C LGR6 PTDSS1 HP RPS19 DEFA4 FYN OASL DDX28 MTA1 TNFAIP6 KDM1A CXCR3 TC2N LTK HPR CD81 TENT4A PBX4 NELL2 MAP2K6 PRPSAP2 FCER1A IMP3 TLE5 STAG3 ECI2 AKR1B1 H2AC4 PABPC1 KRTCAP2 EIF2AK2 ATP5MC2 DNAJA3 MYBL1 PLSCR1 RBMX PGAP1 TNFRSF25 ZNF219 ZBTB5 APOBEC3A ATP1A1 PUF60 RPL18 SYTL2 CD99
Column: ar3330.nxml--Accession
Caption: genes of interest (KRTCAP2, MAP2K6, IL1RN, IFI27, SYTL2, FYN, LTK, EIF2AK2, FCERA1, LGR6, DEFA4, ANXA**3**)  Comparison of differential gene expression values determined by relative quantitative-polymerase chain reaction and microarray analysesTNFAIP6TNFSF10MAP2K6IL1RNIFI27ANXA3CEACAM6DEFA4EIF2AK2FCERA1SYTL2LGR6KRTCAP2LTKFYN

Genes (15): SYTL2 IL1RN CXCR3 KLRB1 TNFAIP6 LTK PLSCR1 CD81 LTF IFI27 GZMK TNFRSF25 CD99 FCER1A TNFSF10
Column: ar3330.nxml--Immune

Genes (25): PUF60 RRAGD DYRK2 APOBEC3A OASL CSNK1E LGR6 FBXO21 BMX PGAP1 ANXA3 PACSIN1 TC2N ARIH2 INHBB ATP1A1 DEFA4 GPR183 GPRASP1 UBE2I STMN3 F5 CEACAM6 MAP2K6 FYN
Column: ar3330.nxml--Signaling

Genes (22): EIF3D DDX28 UXT TLE5 KDM1A RPL18 MTA1 MYBL1 FBL EIF3C SRSF8 EIF2AK2 ZNF219 IMP3 PABPC3 PBX4 EIF3L PABPC1 RBMX RPLP2 RPS19 ZBTB5
Column: ar3330.nxml--Gene_expression

Genes (10): ECI2 PRPSAP2 DNMT1 CDS2 MFNG AKR1B1 ATP5MC2 PTDSS1 TENT4A DEGS1
Column: ar3330.nxml--Metabolism

Genes (5): CRIP1 DNAJA3 HP HPR SLC22A4
Column: ar3330.nxml--Transport

Genes (6): ERGIC3 SEMA4C ANAPC5 STAG3 DVL1 NELL2
Column: ar3330.nxml--Cell_cycle

Genes (14): IL1RN MAP2K6 IFI27 LTK TNFSF10 DEFA4 LGR6 ANXA3 KRTCAP2 FYN CEACAM6 TNFAIP6 SYTL2 EIF2AK2
Column: ar3330.nxml--Gene

Paper: PMC3132064
